Source: Rummagene, which extracts columns of genes from supplementary tables. Genes are given as human symbols even where the study used another organism, and not in the table's order.

Genes (8): AXIN1 CASP8 CTNNB1 IGF2R MET PDGFRL PIK3CA TP53
Column: fbioe-08-00008.nxml--Gene_names
Caption: two aspects of gene mutation and expression level change. These eight HCC pathogenic genes (**Table 1**)  HCC related genes extracted from OMIMIGF2RCASP8METPDGFRLTP53PIK3CACTNNB1AXIN1

Paper: PMC6997129
